Paper: PMC8402457
Source: Rummagene, which extracts columns of genes from supplementary tables. Genes are given as human symbols even where the study used another organism, and not in the table's order.

Column: toxins-13-00519.nxml--Protein
Caption: 40S ribosomal protein S29 (RPS29). The description of the highlighted proteins is shown in **Table 1**  Description of the highlighted proteins and their association with cancerAMOTATP5PDATRCYR61GSTM3H3F3B/H3C15HEL-S-156an PNPHIST1H4JIGF2BP1KRT1LAP3MCCC2MTCH2PCBDPRIC295PSMD5PSME2RPS29SNRP116/EFTUD2SNX3THBS1TUFMUQCRC1VDAC1 and VDAC2
Genes (20): AMOT, ATP5PD, ATR, CCN1, GCN1, GSTM3, H4C11, IGF2BP1, KRT1, LAP3, MCCC2, MTCH2, PCBD1, PSMD5, PSME2, RPS29, SNX3, THBS1, TUFM, UQCRC1
